Source: Rummagene, which extracts columns of genes from supplementary tables. Genes are given as human symbols even where the study used another organism, and not in the table's order.

Genes (1991): AAMP, ABCA2, ABCA5, ABCB6, ABCC1, ABCC5, ABHD14A, ABHD14B, ABHD3, ABI3BP, ABLIM1, ABLIM2, ABLIM3, ABR, ABTB2, ACAA1, ACACA, ACAD11, ACAD8, ACAD9, ACADM, ACAP3, ACBD6, ACHE, ACIN1, ACOT8, ACSF2, ACSF3, ACSL1, ACSL3, ACSS2, ACTN2, ACYP1, ADAMTS1, ADAMTS9, ADAMTSL4, ADAR, ADCK1, ADD1, ADGRG1, ADNP, ADSL, AEBP1, AFAP1L1, AFG2B, AGAP2, AGAP3, AGL, AGPAT3, AGTR1, AHDC1, AHSA1, AKAP1, AKAP12, AKAP13, AKAP8, AKAP8L, AKAP9, AKT1, AKT1S1, ALAD, ALAS1, ALDH4A1, ALDH9A1, ALDOA, ALG2, ALG3, ALKBH7, AMFR, AMOTL1, ANAPC2, ANAPC5, ANAPC7, ANGPTL2, ANK1, ANKHD1, ANKRD10, ANKRD13A, ANKRD2, ANKRD37, ANKRD39, ANKRD46, ANKRD9, ANO6, ANP32E, ANTKMT, ANXA5, ANXA6, AP2A1, AP2S1, AP3D1, APBB1, APBB2, APMAP, APPBP2, APRT, AQR, ARAP1, ARAP3, ARF5, ARFGAP1, ARFGAP2, ARFGEF1, ARFRP1, ARGLU1, ARHGAP10, ARHGAP12, ARHGAP17, ARHGAP35, ARHGAP6, ARHGEF1, ARHGEF10L, ARHGEF11, ARHGEF17, ARHGEF18, ARID1A, ARID2, ARID4B, ARID5A, ARID5B, ARIH1, ARL1, ARL6IP6, ARMC6, ARMC8, ARMCX4, ARNT, ARPC4, ARPP21, ART3, ARVCF, ASAH1, ASB1, ASB12, ASB14, ASCC2, ASCC3, ASH1L, ASPH, ASXL2, ATF1, ATF3, ATF7IP, ATG4B, ATG5, ATG9A, ATIC, ATN1, ATOH8, ATOSA, ATOSB, ATP13A1, ATP13A3, ATP2A1, ATP2B1, ATP2B4, ATP2C1, ATP5F1E, ATP5MC1, ATP6V0A1, ATP6V0B, ATP6V1C1, ATP6V1H, ATP8A1, ATPAF2, ATRAID, ATRN, ATXN1, ATXN10, ATXN7L2, AUP1, AURKAIP1, AVIL, AXIN1, AXIN2, B3GNT5, B4GALNT1, B4GALT2, B4GALT7, BABAM2, BACE1, BACE2, BAG6, BAIAP2, BAP1, BAZ2A, BBC3, BBS2, BCAP29, BCAR3, BCCIP, BCKDHA, BCKDK, BCL7B, BCL9L, BCS1L, BEST3, BHLHE41, BICRA, BID, BIN1, BIRC2, BIRC6, BLCAP, BLTP1, BLTP2, BMAL1, BMERB1, BNIP2, BOLA1, BRAP, BRD1, BRD10, BRD4, BRD8, BRPF3, BSCL2, BSDC1, BUB3, C12orf75, C18orf32, C1R, C1S, C1orf122, C3orf18, C5orf22, C8G, C8orf82, C9orf72, CABIN1, CACNA1H, CACNA1S, CACNB1, CALCOCO1, CALD1, CALM1, CALM3, CALML4, CALML6, CALU, CAMK2D, CAMK2G, CAMSAP1, CAMTA2, CAP2, CAPN1, CAPN2, CAPN3, CAPN7, CAPNS1, CAPZB, CARM1, CARNS1, CARS2, CASC3, CASZ1, CAV1, CAVIN3, CBFB, CBLB, CBLL1, CC2D1A, CCDC107, CCDC126, CCDC141, CCDC149, CCDC47, CCDC50, CCM2, CCNK, CCNY, CD163, CD164, CD2BP2, CD47, CD59, CD81, CD99L2, CDC123, CDC34, CDC37L1, CDC42BPA, CDC42EP3, CDC42EP4, CDC42SE1, CDIPT, CDK16, CDK17, CDK5RAP2, CDKN1C, CDKN2C, CDS2, CEBPG, CELF1, CELF2, CELSR2, CEMIP2, CENPV, CEP350, CEP57, CEP85, CEP89, CERS2, CFAP61, CFD, CFI, CHCHD7, CHD1L, CHD3, CHD4, CHD7, CHD8, CHD9, CHI3L1, CHKA, CHMP2A, CHMP2B, CHN2, CHRDL2, CHRNA1, CHRNG, CHTOP, CIMIP2B, CIRBP, CISD3, CIZ1, CKB, CLASP1, CLASP2, CLDND1, CLEC2B, CLINT1, CLIP4, CLK1, CLK4, CLPTM1, CLSTN1, CLTC, CLTCL1, CLUH, CMYA5, CNIH1, CNNM3, CNOT12, CNOT9, COASY, COBL, COG4, COL14A1, COL16A1, COL18A1, COL1A2, COL3A1, COL6A1, COL6A2, COL6A3, COMMD3, COMTD1, COPG1, COPS7A, COPZ1, COPZ2, COQ10A, COQ9, COX7A1, CPA1, CPB1, CPEB3, CPEB4, CPNE2, CPNE3, CPSF1, CPSF4, CPSF6, CPT1B, CRAMP1, CREB5, CREBBP, CREBZF, CRELD1, CRIP2, CRLF1, CRLS1, CRTAP, CRTC1, CSF3, CSPP1, CST3, CSTF3, CTCF, CTDSP1, CTIF, CTNNB1, CTSF, CTTN, CUEDC1, CUL3, CUL4A, CUX1, CWC27, CXCL12, CYB5B, CYFIP2, CYLD, CYP2J2, CYREN, CYSTM1, CYTH1, CZIB, D2HGDH, DAPK3, DARS1, DAXX, DAZAP1, DBN1, DBP, DCAF1, DCAF5, DCLK1, DCN, DCPH1, DCTN1, DCTPP1, DCUN1D4, DCXR, DDAH1, DDIT3, DDR1, DDRGK1, DDX17, DDX24, DDX39A, DDX41, DDX42, DDX46, DDX47, DDX49, DDX5, DECR1, DEDD, DEDD2, DEK, DELE1, DENND1A, DENND4B, DENND4C, DERA, DERL1, DES, DGAT1, DGCR2, DGCR8, DGKD, DHDDS, DHPS, DHRS11, DHRS7B, DHX15, DHX16, DHX32, DHX38, DIAPH1, DIAPH2, DIMT1, DIO2, DIPK1B, DKK3, DLAT, DLG1, DLG5, DMAC2, DMD, DMPK, DMTF1, DNAAF5, DNAJA2, DNAJB11, DNAJB2, DNAJB4, DNAJC11, DNAJC4, DNASE1L1, DNM2, DNMBP, DNMT3A, DOK7, DOP1A, DPF3, DPH2, DPP7, DRAP1, DROSHA, DTNA, DTX3, DUSP3, DUT, DVL3, DXO, DYNC1H1, DYNC1LI2, DYNC2I1, DYRK1A, DYRK1B, DYRK2, DYRK4, DYSF, E2F4, ECH1, ECHDC2, ECHDC3, ECI2, ECM1, ECPAS, ECRG4, EDEM3, EEF1A2, EEPD1, EFCAB7, EFR3A, EFTUD2, EGFL7, EGFR, EGLN2, EGLN3, EHBP1L1, EHD1, EIF2A, EIF2AK1, EIF2B4, EIF2B5, EIF2S1, EIF4E2, EIF4E3, EIF4G1, EIF4G2, EIF4G3, ELAC2, ELOA, EMC6, EMD, EMG1, EMILIN1, EML3, ENG, ENO2, ENPP2, ENPP5, ENTREP1, ENY2, EPAS1, EPB41L2, EPB41L5, EPC1, EPC2, EPG5, EPHB1, EPHB4, EPRS1, EPS15, EPS15L1, EPS8, ERBB2, ERCC2, ERCC5, ERF, ERI3, ERN1, ESRRG, ETS1, EVA1B, EVI5L, EVL, EXOC4, EXOC6, EXOC7, EXOSC9, EYA4, F8, FAAP100, FADS3, FAM110B, FAM114A2, FAM120AOS, FAM120B, FAM13A, FAM174A, FAM174C, FAM20C, FAM219B, FAM222B, FAN1, FARP2, FASTKD2, FASTKD4, FBL, FBLN2, FBN1, FBRS, FBXL15, FBXL17, FBXL3, FBXO11, FBXO3, FBXO32, FBXO34, FBXO42, FBXO7, FBXW5, FCMR, FCSK, FDXR, FECH, FEM1B, FERMT2, FES, FEZ2, FGF13, FGFR1, FHIP1B, FHIP2B, FHOD1, FHOD3, FILIP1L, FIP1L1, FLII, FLNA, FLNB, FLRT2, FMC1-LUC7L2, FMNL2, FN3K, FNDC5, FOSL2, FOXK2, FOXO4, FOXRED1, FPGS, FRMD3, FSAF1, FSTL1, FTSJ3, FUBP3, FXYD1, FYCO1, FYN, G6PC3, GAA, GABPB1, GAK, GALNT1, GALT, GANC, GAREM1, GAS6, GATA2, GBA2, GBE1, GBP2, GCFC2, GCN1, GDE1, GDI1, GET1, GFER, GFM2, GIGYF2, GLS, GLT8D1, GMPR, GNL1, GOLGB1, GOLIM4, GOLT1B, GOPC, GORASP1, GORASP2, GOSR2, GPAA1, GPATCH4, GPATCH8, GPD1, GPD1L, GPR108, GPRC5B, GPT, GPT2, GRB14, GREB1L, GRINA, GRTP1, GSE1, GSK3B, GSN, GSTT1, GSTZ1, GTF2A2, GTF3A, GTF3C1, GTF3C5, GUK1, GULP1, GYPC, GYS1, HACL1, HAPLN3, HARS2, HCCS, HCFC1, HCFC1R1, HCLS1, HDAC4, HDAC7, HDDC2, HDHD5, HDLBP, HEBP2, HECTD3, HECTD4, HELQ, HERC1, HERC3, HES4, HES6, HEXA, HEXB, HEXIM2, HHATL, HIBADH, HIPK1, HIPK3, HIRA, HIRIP3, HJV, HMCES, HMCN2, HMG20A, HMG20B, HNRNPH3, HNRNPLL, HNRNPM, HOOK2, HOXA9, HOXB2, HOXC10, HOXC9, HOXD8, HPN, HPS4, HSBP1, HSDL2, HSPA14, HSPA4, HSPBAP1, HSPG2, HSPH1, HTRA1, HTRA3, HUWE1, HYAL2, HYCC1, HYI, IARS1, IBTK, IDE, IDH3B, IDH3G, IFI16, IFNGR1, IFRD2, IGDCC4, IGF1, IGFBP2, IGFBP3, IGFBP6, IGFBP7, IKBKB, IL17RC, IL24, IL34, ILF3, ILRUN, IMP3, INF2, ING1, ING2, INO80E, INPP4B, INPP5K, INTS1, INTS11, INTS13, INTS15, INTS3, IP6K2, IP6K3, IPO13, IQCJ-SCHIP1, IQGAP1, IQSEC2, IRF2BP2, IRF7, ITCH, ITGA1, ITGA5, ITGA7, ITGAE, ITGB5, ITGB6, ITIH3, ITIH4, ITM2A, ITM2B, ITPRID2, IVNS1ABP, JADE2, JAG2, JKAMP, JOSD2, JPH1, JPT1, JSRP1, JTB, JUND, KALRN, KAT5, KAT6B, KAT8, KATNA1, KAZALD1, KCNC4, KCNMA1, KCNQ5, KCNT1, KCTD2, KCTD3, KDM1A, KDM2A, KDM3B, KDM5C, KDM6A, KDM7A, KEAP1, KHDRBS1, KHDRBS3, KHSRP, KIAA0040, KIAA0408, KIAA1217, KICS2, KIF13A, KIF21A, KIF22, KIF9, KIFAP3, KLC2, KLF13, KLF2, KLF3, KLF5, KLHDC2, KLHDC8B, KLHL18, KLHL36, KMT5B, KPNA1, KPNA5, KRIT1, KRR1, KTN1, KY, L3MBTL2, LACTB2, LAMB1, LAMTOR1, LARP6, LAS1L, LCN10, LDHD, LEMD2, LENG8, LGALS3BP, LGALSL, LGI4, LGR5, LIFR, LIMCH1, LIPE, LIPT2, LMCD1, LMF2, LMNA, LMNB2, LMO2, LMO4, LONP1, LONRF1, LONRF3, LOXL1, LPCAT4, LRCH4, LRIG1, LRP1, LRP3, LRP4, LRPPRC, LRRC14, LRRC32, LRRFIP2, LRRK2, LRSAM1, LSM1, LSM6, LSMEM1, LTBP4, LUC7L, LUC7L3, LUM, LYSMD2, LZIC, LZTR1, MACO1, MADD, MAF, MAF1, MAFK, MAGED1, MAGED2, MALT1, MAMSTR, MAN1B1, MAN2B1, MAP1LC3A, MAP1S, MAP2K3, MAP2K5, MAP2K6, MAP3K10, MAP3K11, MAP3K2, MAP3K3, MAP3K4, MAP4, MAP7D1, MAPK12, MAPK3, MAPK7, MAPKAP1, MAPRE2, MAPRE3, MAPT, MARCHF5, MARCHF6, MARCHF7, MARF1, MARK2, MARK4, MAX, MAZ, MBD1, MBD5, MBNL1, MBNL2, MBP, MBTPS1, MCAT, MCF2L, MCM3AP, MCMBP, MDC1, MDH2, MDK, MDN1, ME1, ME3, MECP2, MED1, MED13, MED14, MEF2C, MEF2D, MEGF8, MEPCE, MESP1, METRN, METTL22, METTL25B, METTL26, METTL9, MEX3C, MFGE8, MFSD12, MGAT1, MGAT4B, MGP, MGST1, MIA3, MIB2, MICAL2, MICU1, MID1IP1, MIDEAS, MIDN, MIEF1, MIEN1, MIF4GD, MIOS, MITD1, MKKS, MKLN1, MKNK2, MLF1, MLH3, MLIP, MLLT10, MMAA, MMGT1, MMP2, MOB3C, MOGS, MON1A, MPDZ, MPG, MPZL2, MRC2, MRPL22, MRPL33, MRPL34, MRPS12, MRPS14, MRPS25, MRPS30, MRPS34, MSH6, MSI2, MSL1, MTA2, MTA3, MTCH1, MTCH2, MTERF2, MTERF4, MTFR1, MTM1, MTMR10, MTMR14, MTMR3, MTOR, MTR, MTRR, MTSS2, MTURN, MUS81, MUSTN1, MXD4, MXI1, MXRA8, MYBBP1A, MYBPC1, MYH11, MYH14, MYL1, MYL3, MYL5, MYL6, MYLIP, MYLK2, MYO18B, MYO19, MYO1B, MYO9B, MYOF, MYOM1, MYOM2, MYOM3, MYOT, MZF1, N4BP1, NAA20, NAA25, NAA30, NAF1, NARS1, NBAS, NBL1, NCAM1, NCBP2, NCK2, NCLN, NDFIP2, NDRG1, NDRG2, NDUFAF3, NDUFAF5, NDUFAF6, NDUFC1, NDUFS6, NEDD1, NEDD4L, NEDD9, NEK9, NELFCD, NELFE, NENF, NEO1, NEURL1, NFATC1, NFE2L2, NFIC, NFIX, NFKB1, NGLY1, NID1, NID2, NIN, NIPA2, NIPBL, NIT2, NKIRAS1, NME3, NMT1, NOAZFP, NOL3, NOL6, NOSTRIN, NOTCH4, NPDC1, NPR2, NPTN, NR2C1, NR2F2, NR3C1, NR4A2, NR4A3, NRAP, NRDC, NSD1, NSD2, NSD3, NSDHL, NSFL1C, NT5C, NT5DC1, NTMT1, NTN4, NTPCR, NUDCD3, NUDT16L1, NUP133, NUP188, NUP205, NUP214, NUP42, NUP85, NUP98, NXF1, OAF, OARD1, OBSL1, OGA, OGT, OLFM1, OPLAH, ORMDL1, OS9, OSBPL1A, OSBPL5, OSBPL6, OTUD5, OXNAD1, OXSM, P2RY2, P4HA2, P4HB, P4HTM, PABIR2, PALLD, PALMD, PANK1, PAQR4, PARD3, PARM1, PATZ1, PAXBP1, PCBP4, PCCB, PCED1A, PCGF5, PCID2, PCM1, PCNT, PCNX1, PCOLCE, PCTP, PCYT2, PDE2A, PDE4A, PDE5A, PDE7A, PDE8A, PDGFA, PDK2, PDLIM2, PDS5B, PDZRN3, PEA15, PELI3, PELO, PEPD, PER1, PERM1, PEX1, PEX5, PFKFB2, PFKFB3, PFKP, PFN2, PGAP6, PHC2, PHF1, PHF14, PHF2, PHF20L1, PHF7, PHKB, PHLDA3, PHLDB2, PHPT1, PHTF2, PHYKPL, PICALM, PICK1, PIDD1, PIGC, PIGO, PIGT, PIK3R1, PIK3R4, PINK1, PIP4P1, PIP4P2, PITPNA, PITPNB, PITPNM1, PITX1, PITX2, PJA2, PKIA, PKN1, PLA2G2A, PLA2G4F, PLA2G6, PLAA, PLAAT3, PLCD4, PLCL1, PLEC, PLEKHA1, PLEKHO1, PLK2, PLPP1, PLRG1, PLSCR1, PLXDC2, PLXNA3, PLXNB2, PMEPA1, PMP22, PNISR, PNMT, PNPLA2, PNPLA7, PODXL, POFUT2, POGK, POLG, POLL, POLR1D, POLR1H, POLR2B, POLR3E, POLR3H, POMT2, POPDC2, POR, POSTN, PPFIA4, PPIG, PPIL2, PPM1A, PPM1G, PPM1J, PPM1L, PPME1, PPP1CB, PPP1R12A, PPP1R14A, PPP1R16A, PPP1R18, PPP1R35, PPP1R3F, PPP1R7, PPP1R9B, PPP2R1B, PPP2R3A, PPP2R3C, PPP2R5D, PPP3CA, PPP3CC, PPP4C, PPP6C, PPP6R1, PPP6R2, PPP6R3, PPRC1, PPT2, PRCC, PRDM2, PREB, PREPL, PREX1, PRKACA, PRKAG2, PRKAR1A, PRKDC, PRMT2, PRMT3, PRPF31, PRPF38B, PRPF8, PRR14, PRRC2A, PRRC2B, PRRX1, PRUNE2, PSAP, PSMA3, PSMA4, PSMB10, PSMB4, PSMC4, PSMC5, PSMD1, PSMD11, PSMD6, PSME4, PSMF1, PTAR1, PTBP1, PTGES2, PTOV1, PTP4A3, PTPA, PTPN18, PTPN21, PTPN3, PTPRU, PTRHD1, PTTG1IP, PUF60, PUM1, PUM2, PVR, PXMP2, PXN, PYGM, PYM1, QDPR, QKI, QRICH1, QSOX1, QTRT1, R3HDM1, RAB11FIP3, RAB11FIP5, RAB2A, RAB30, RAB34, RAB5IF, RABGAP1, RABGGTB, RAI2, RALB, RANBP9, RAPSN, RARA, RASGRP2, RASIP1, RASSF4, RASSF5, RB1CC1, RBBP6, RBCK1, RBFOX1, RBFOX2, RBL2, RBM14, RBM17, RBM22, RBM24, RBM25, RBM33, RBM38, RBM42, RBPMS, RBPMS2, RCAN2, RCE1, RCOR3, RDH14, RELA, RELB, RER1, RESF1, RETREG1, REV3L, REXO2, RFC4, RFNG, RGL2, RGMA, RGS10, RGS3, RHBDD2, RHOBTB1, RIC1, RIC8B, RILP, RILPL1, RIOX2, RIPOR2, RIPOR3, RMDN2, RMP64, RNASEH2C, RNF10, RNF103, RNF111, RNF123, RNF146, RNF150, RNF166, RNF167, RNF214, RNF34, RNF40, RNF41, RNMT, RNPEP, ROBO4, RORA, RPGR, RPLP2, RPRD2, RPS6KA5, RPTOR, RRAD, RRAGD, RRP12, RSF1, RTEL1, RTN4, RUFY1, RUFY2, RUFY3, RUNX1, RUSF1, RXRA, RXRB, RXRG, RXYLT1, RYR3, S100A13, S100A16, S100A8, SAC3D1, SACS, SAMD1, SAMD4A, SAP18, SAP30BP, SAP30L, SARAF, SAT1, SATB1, SBF1, SBNO2, SCAF4, SCAF8, SCAMP2, SCAP, SCHIP1, SCMH1, SCML1, SCN1B, SCPEP1, SCRIB, SCRN2, SDC2, SDF2, SDF4, SDHAF2, SDHB, SEC16A, SEC23IP, SEC31B, SEC61A1, SELENBP1, SELENOO, SEMA4D, SEMA6C, SENP3, SENP6, SEPHS2, SEPTIN5, SEPTIN9, SERP1, SERPINB6, SERPING1, SESN1, SESTD1, SETD2, SETD6, SETX, SF3A1, SF3A2, SF3B2, SFSWAP, SGCA, SGCD, SGSM3, SH3BGR, SH3BGRL3, SH3GLB1, SH3GLB2, SHOC2, SIDT2, SIK3, SIKE1, SIL1, SIPA1L2, SIRT7, SIX1, SIX5, SKIC2, SLAIN2, SLC15A4, SLC19A2, SLC20A2, SLC22A23, SLC22A5, SLC25A11, SLC25A12, SLC25A18, SLC25A25, SLC25A28, SLC25A36, SLC25A46, SLC27A3, SLC29A1, SLC29A2, SLC2A8, SLC35A2, SLC37A4, SLC38A10, SLC38A2, SLC39A3, SLC39A6, SLC39A7, SLC3A2, SLC41A1, SLC44A1, SLC47A2, SLC4A2, SLC52A2, SLC5A6, SLC61A1, SLC66A2, SLC6A6, SLC7A2, SLC7A6, SLC7A8, SLC8A3, SLC9A8, SLCO2B1, SLCO4A1, SLITRK4, SLTM, SMAD1, SMAD3, SMAD4, SMAP1, SMAP2, SMARCA1, SMARCA2, SMARCA4, SMARCB1, SMARCC1, SMARCC2, SMARCD3, SMG6, SMG7, SMNDC1, SMOC1, SMPDL3A, SMTN, SMTNL2, SNAP47, SNAPC2, SNCG, SNED1, SNPH, SNRNP40, SNU13, SNX13, SNX33, SNX4, SNX8, SOCS4, SORBS1, SORBS3, SOS1, SPARC, SPARCL1, SPATA2, SPATA24, SPEN, SPG11, SPG7, SPIDR, SPNS2, SPRY1, SPTB, SPTBN1, SQOR, SRCAP, SREK1, SRF, SRPK1, SRRT, SRSF1, SRSF7, SSNA1, SSPN, ST3GAL5, ST6GALNAC4, ST6GALNAC6, ST7, STAB1, STARD9, STAT6, STIMATE, STK11, STK11IP, STK40, STOML1, STRIP1, STRN, STUB1, STX3, SULF2, SUPT20H, SUPT6H, SURF2, SYNE1, SYNE2, SYNGR1, SYNM, SYNPO2, TACC1, TACC2, TAF10, TAF6L, TAMALIN, TARBP1, TARS3, TASOR2, TBC1D10B, TBC1D14, TBC1D23, TBC1D4, TBC1D8, TBCD, TBKBP1, TBX15, TBX2, TBX3, TCEA2, TCF12, TCF3, TEAD1, TEAD3, TEAD4, TENT2, TEPSIN, TEX10, TEX2, TEX264, TFCP2, TFG, TFIP11, TFRC, TGFBI, TGFBR1, TGM2, THAP4, THAP7, THBS4, THOC1, THOP1, THRA, THRB, THYN1, TIA1, TIAL1, TIAM2, TIMM13, TIMM44, TIMMDC1, TLE4, TLE5, TLN1, TLN2, TM2D3, TM9SF3, TM9SF4, TMBIM1, TMBIM6, TMCC1, TMCC2, TMED5, TMEM100, TMEM109, TMEM123, TMEM126B, TMEM141, TMEM150A, TMEM164, TMEM165, TMEM175, TMEM184B, TMEM201, TMEM222, TMEM237, TMEM259, TMEM38B, TMEM52, TMEM62, TMEM64, TMEM8B, TMEM9B, TMOD1, TMTC1, TMUB1, TNC, TNFRSF12A, TNFSF12, TNIK, TNIP1, TNK2, TNNT3, TNPO2, TNRC6A, TNRC6B, TNS1, TOB1, TOLLIP, TOM1, TOPORS, TP53BP1, TP53I11, TP53I3, TP53INP2, TPCN1, TPR, TPRA1, TRA2A, TRA2B, TRABD, TRAK1, TRAM1, TRAP1, TRAPPC1, TRAPPC11, TRAPPC12, TRAPPC14, TRAPPC2L, TRAPPC5, TRAPPC8, TRDN, TRIB2, TRIM23, TRIM27, TRIM28, TRIM41, TRIM47, TRIM54, TRIM55, TRIM7, TRIP12, TRIP6, TRMT44, TRO, TRPC4AP, TSC2, TSC22D1, TSC22D2, TSC22D3, TSC22D4, TSEN34, TSFM, TSPAN7, TSPYL2, TSR3, TSTD1, TTC13, TTC17, TTC23, TTC32, TTC7B, TTI1, TTLL11, TTN, TUBE1, TUBGCP6, TUT7, TXNDC5, TXNIP, TXNL4A, TYW3, U2SURP, UACA, UAP1, UBAC1, UBALD1, UBALD2, UBAP2L, UBE2D1, UBE2E1, UBE2E2, UBE2G1, UBE2I, UBE2J2, UBE2Q2, UBE4B, UBFD1, UBN1, UBP1, UBQLN1, UBR3, UBR7, UBTF, UBXN1, UBXN11, UBXN6, UCHL5, UCK2, UCKL1, UCP2, UCP3, UFSP2, UGP2, UHMK1, ULK1, ULK2, UNC45A, UNC45B, UNC50, UPF1, UPP1, UPRT, UQCC5, URI1, UROS, USF2, USP15, USP16, USP19, USP2, USP24, USP25, USP31, USP36, USP38, USP39, USP40, USP47, USP53, VAC14, VAPB, VCF1, VCL, VCP, VEGFB, VGLL2, VGLL4, VLDLR, VPS13A, VPS13B, VPS13C, VPS26B, VPS51, VPS72, VPS8, VSIG4, VTA1, WAPL, WASF3, WASHC5, WBP4, WDFY3, WDR1, WDR11, WDR20, WDR25, WDR33, WDR44, WDR47, WDR48, WDR6, WDR81, WDTC1, WNK2, WNT11, WRNIP1, WSCD1, XBP1, XIRP1, XIRP2, XPO1, XPO4, XRCC1, YARS1, YIPF1, YIPF2, YJEFN3, YJU2B, YPEL5, YTHDC1, YTHDF3, YWHAH, ZBTB1, ZBTB16, ZBTB38, ZBTB47, ZBTB7A, ZC3H13, ZC3H14, ZC3H4, ZC3H7A, ZCCHC14, ZCCHC2, ZDHHC3, ZDHHC5, ZEB1, ZFAND3, ZFAT, ZFHX3, ZFPM2, ZFTRAF1, ZHX3, ZMAT2, ZMYM2, ZMYND11, ZNF121, ZNF174, ZNF213, ZNF276, ZNF358, ZNF362, ZNF385B, ZNF414, ZNF438, ZNF462, ZNF507, ZNF511, ZNF516, ZNF579, ZNF580, ZNF644, ZNF664, ZNF76, ZNF768, ZNF775, ZNF800, ZNF84, ZNRD2, ZNRF1, ZSCAN9, ZXDC, ZZEF1, ZZZ3
Column: supp_gr.216721.116_Supplemental_Data_S2.xlsx-Skeletal_Muscle_IR-IR-ACADVL
Caption: Supplemental Material

Genes (1623): AAAS, ABCA5, ABCA6, ABCC5, ABCD3, ABHD3, ABR, ABTB1, ABTB3, ACAD10, ACAD9, ACADVL, ACAP1, ACAP3, ACD, ACIN1, ACTR8, ACVR2A, ACYP1, ADAM15, ADAMTS1, ADAMTS2, ADAMTS9, ADAMTSL4, ADARB1, ADD3, ADGRD1, ADGRG1, ADH6, ADM, ADNP, ADTRP, AEBP1, AFG2B, AGAP1, AGBL5, AGFG2, AGPAT1, AGRN, AHDC1, AJUBA, AK8, AKAP12, AKAP19, AKAP8, AKAP8L, AKAP9, AKT1, AKT1S1, ALAD, ALDH3A1, ALDH3A2, ALDOA, ALG6, ALG8, ALOX15B, ALPL, ALS2, AMOTL1, ANGEL1, ANGPTL2, ANKH, ANKHD1, ANKIB1, ANKRD13A, ANKRD29, ANKRD37, ANKRD9, ANKS6, ANO1, ANO6, ANXA1, ANXA4, AP3B1, AP4B1, AP5M1, APBA3, APPBP2, APRT, AQP3, ARFGEF1, ARGLU1, ARHGAP12, ARHGAP24, ARHGAP30, ARHGAP32, ARHGAP33, ARHGAP35, ARHGAP40, ARHGAP45, ARHGEF10L, ARHGEF16, ARHGEF19, ARHGEF26, ARHGEF28, ARHGEF3, ARHGEF9, ARID1A, ARID2, ARID5A, ARIH1, ARL1, ARMC6, ARMC7, ARMCX4, ARRB1, ARSA, ASAP2, ASAP3, ASB1, ASIP, ASPH, ATAD2B, ATF1, ATG4B, ATG7, ATL1, ATOSB, ATP10B, ATP1A1, ATP2A2, ATP2B4, ATP2C2, ATP5F1E, ATP6V0A4, ATP6V0B, ATP6V1B1, ATP6V1C1, ATRN, AUP1, AURKAIP1, AURKB, AXIN1, B4GALT2, BABAM2, BACE1, BAG6, BAIAP2, BAP1, BBC3, BBS1, BBS7, BCAN, BCAP29, BCCIP, BCL11A, BCL2L1, BCL6, BCL7B, BEST2, BICD2, BICDL2, BID, BIN1, BLTP2, BMAL1, BNIP2, BOLA1, BRAP, BRAT1, BRD1, BRD10, BTBD16, BTD, BUB3, BUD23, C11orf24, C1QTNF1, C1QTNF12, C1QTNF3, C1QTNF7, C1S, C1orf116, C1orf122, C1orf35, C21orf91, C2CD2, C2CD5, C3orf52, C8orf82, C9orf72, CACNA1H, CADM3, CALCOCO1, CALCRL, CALM1, CALML4, CAMK2D, CAMSAP3, CAMTA2, CAPN12, CAPN3, CAPZB, CASC3, CASK, CASTOR1, CASZ1, CAT, CAV1, CBARP, CBLB, CBLL1, CC2D1A, CCDC102A, CCDC174, CCDC50, CCDC88B, CCM2, CCND3, CCNE1, CCNF, CCNG2, CCNT2, CD163, CD164, CD2BP2, CD40, CD47, CDC16, CDC25B, CDC42EP3, CDC42SE1, CDHR1, CDIN1, CDIP1, CDK19, CDK9, CDKN2C, CDS2, CELF1, CELF2, CELSR1, CELSR2, CEMIP, CEMIP2, CENPM, CENPP, CENPV, CEP120, CEP192, CEP350, CEP63, CEP89, CERS3, CFAP20, CFAP251, CFAP410, CFD, CFI, CFL2, CHCHD7, CHD1L, CHD4, CHI3L1, CHI3L2, CHIC2, CHMP1A, CHN1, CHTOP, CHUK, CIDEA, CIMAP1B, CIRBP, CIT, CKMT2, CLASP2, CLDN15, CLDN7, CLEC2B, CLINT1, CLIP2, CLK1, CLK4, CLMN, CLN5, CLPB, CLSTN1, CLSTN3, CLTC, CMTM3, CMYA5, CNNM2, CNNM3, CNOT12, CNOT3, CNR1, CNTNAP1, COASY, COL13A1, COL14A1, COL17A1, COL18A1, COL1A1, COL1A2, COL21A1, COL27A1, COL3A1, COL4A5, COL5A1, COL6A1, COL6A3, COL9A3, COMTD1, COQ9, CORIN, CPB1, CPOX, CPSF6, CPVL, CRBN, CREB3L4, CREB5, CREBBP, CREBZF, CRISP3, CRTC1, CRY1, CRYAB, CRYBG2, CSF1R, CST3, CST7, CSTF3, CSTPP1, CTDP1, CTNNBIP1, CTNNBL1, CTSF, CTTN, CYB561D2, CYBA, CYFIP2, CYLD, CYP2E1, CYP2R1, CYP39A1, CYP4X1, CYREN, CYTH1, CZIB, DAAM1, DAPK3, DBNDD2, DBP, DCAF1, DCAF15, DCAF5, DCAKD, DCLK1, DCN, DCP2, DCTN1, DDAH1, DDAH2, DDB2, DDIT3, DDR1, DDRGK1, DDX39A, DDX41, DDX47, DDX5, DDX54, DECR1, DEDD2, DEGS2, DENND1A, DENND4C, DGAT1, DGAT2, DGCR8, DHPS, DHX15, DHX16, DHX37, DHX58, DIAPH2, DIO2, DIPK1B, DLG2, DLG3, DLG5, DLX5, DMAC2, DMAP1, DMD, DMXL1, DNAH1, DNAH17, DNAJA2, DNAJA4, DNAJB11, DNAJC4, DNASE1L1, DNM2, DNMBP, DNMT1, DPEP1, DPM2, DPP7, DPYSL3, DRAP1, DSG1, DSP, DST, DTX1, DUSP14, DUSP2, DUSP23, DUSP3, DUT, DXO, DYNC1H1, DYNC1LI2, DYRK2, ECI1, ECM1, ECSCR, EDN2, EDNRA, EEIG1, EFCC1, EGFLAM, EGFR, EHBP1, EHBP1L1, EHD1, EIF2A, EIF2S1, EIF3G, EIF4G2, EIF4G3, EIF6, ELL3, ELMO3, ELN, ELOA, ELP5, EMC9, EMCN, EMD, EMILIN1, EML1, EML2, EMP3, ENKD1, ENTPD5, ENY2, EPAS1, EPB41L5, EPC1, EPC2, EPDR1, EPHA1, EPHB1, EPHB6, EPHX2, EPHX3, ERCC2, ERF, ERI2, ERI3, ERICH1, ERN1, ESRP1, ESYT3, ETNK1, ETV7, EVA1B, EXOC1, EXOC4, EXOC6, F12, FAAP100, FADS3, FAM110A, FAM120B, FAM13A, FAM174C, FAM180B, FAM229A, FAM50A, FANCL, FAR2, FASTK, FASTKD4, FAT1, FAT2, FBL, FBLN2, FBXL15, FBXL16, FBXL19, FBXO22, FBXO3, FBXO32, FBXO38, FBXO42, FBXO5, FBXW5, FCHSD1, FER, FERMT1, FGF11, FGFR3, FHIP1B, FIP1L1, FKBP10, FKBP2, FLNB, FLOT2, FLRT2, FMC1-LUC7L2, FMN1, FMNL3, FN3K, FNDC3A, FOS, FOSB, FOSL2, FOXK2, FOXM1, FRYL, FST, FTSJ3, FXR1, FXYD1, FYN, FZD10, FZD6, FZR1, GALE, GALNS, GAREM1, GATB, GATM, GBP2, GCFC2, GCHFR, GDI1, GDPD2, GDPD3, GFUS, GJB3, GLDN, GLI4, GLS, GNAI1, GNAO1, GNPAT, GOLGB1, GORASP2, GOSR2, GPAM, GPATCH1, GPATCH2, GPATCH2L, GPD1L, GPR146, GPRIN2, GPSM1, GPT2, GRAMD1C, GRB14, GRB7, GREM1, GRHL3, GSE1, GSK3B, GSN, GSTA4, GSTT1, GTF2A2, GTF3A, GUK1, GYG2, H2AC6, HACE1, HADH, HAGHL, HAL, HAPLN3, HAUS7, HCCS, HCFC1, HCFC1R1, HCLS1, HDAC3, HDAC4, HDAC7, HDAC8, HDLBP, HEBP2, HECTD2, HECTD3, HEMK1, HERC1, HERC3, HES4, HEXA, HIPK1, HIRIP3, HIVEP3, HLA-DMA, HLA-DQB1, HLF, HMBOX1, HMCES, HMCN2, HMG20A, HMG20B, HMGCR, HNRNPA2B1, HNRNPH3, HOXB2, HPS4, HSBP1L1, HSD17B2, HSD17B4, HSDL2, HSF1, HSPA14, HSPB7, HSPG2, HTRA3, HUWE1, HYAL2, HYCC1, HYI, ICAM3, ID1, IDE, IDH3G, IFI27L2, IFIT5, IFRD1, IFRD2, IFT140, IFT25, IFT27, IFT43, IGF1, IGF1R, IGFBP3, IGFBP7, IGFL2, IGFL4, IL16, IL17D, IL17RE, IL18BP, IL1R1, IL1R2, IL1RAP, IL1RN, IL33R, IL34, IL36R, ILF3, IMP4, IMPDH2, INF2, ING3, INO80E, INPP4A, INSIG1, INTS1, INTS3, INTS9, IP6K2, IPO11, IQGAP2, IRF2BP2, IRF7, IRX5, ISLR, ITGA1, ITGA6, ITGB2, ITGB3BP, ITGB4, ITGBL1, ITIH3, ITM2B, ITPA, ITPRID2, JADE2, JAK2, JMJD7, JMJD8, JTB, JUND, KALRN, KAZALD1, KCNIP3, KCNJ12, KCNK7, KCNMA1, KCNN4, KCTD13, KIAA0040, KIAA1217, KIF13A, KIF22, KIFAP3, KLC4, KLF11, KLF13, KLF3, KLF6, KLHL18, KLHL29, KLHL36, KLHL42, KLK11, KLK13, KLK5, KLK6, KLK8, KMT2E, KMT5B, KPNA1, KPRP, KRT13, KRT23, KRT7, KRT73, KRT78, KRT79, KTN1, L3HYPDH, LANCL2, LARP4B, LARP6, LAS1L, LCN10, LDAH, LDLRAD2, LEMD3, LENG8, LGI4, LIMS2, LIN7B, LINGO1, LIPE, LMAN2, LMF1, LMNA, LMNTD2, LMO1, LONRF1, LOX, LOXL1, LPAR2, LPCAT4, LRATD1, LRIF1, LRP1, LRP4, LRP6, LRPPRC, LRRC14, LRRC15, LRRC23, LRRC32, LRRC75B, LRRK2, LSP1, LTB, LUM, LY6G6C, LYPD6B, LYST, LZIC, MACROD1, MAEA, MAF, MAGED1, MAGI1, MALT1, MAN1B1, MAP2, MAP2K3, MAP2K7, MAP3K1, MAP4, MAPK15, MAPK3, MAPKAP1, MAPRE2, MAPRE3, MARCHF6, MARCHF7, MARK2, MAX, MB, MBNL1, MBNL3, MBP, MBTPS1, MCEE, MCM9, MCMBP, MCTP1, MCUB, MDFI, MDGA1, MDK, MDP1, MECP2, MED10, MED8, MEF2B, MEF2D, MEIS1, MELTF, MERTK, METRN, METTL3, MFGE8, MFSD12, MFSD2A, MFSD8, MGAT4B, MIB2, MICAL2, MIDEAS, MIDN, MIEF1, MINK1, MITD1, MITF, MKI67, MKKS, MKLN1, MKNK2, MLEC, MLF1, MLIP, MMP19, MMP2, MMP28, MMRN1, MMS19, MNT, MOGS, MON1A, MOSMO, MPP7, MPZ, MPZL2, MRC2, MRGPRF, MRPL22, MRPS14, MRPS34, MRTFB, MSH6, MTCH2, MTCL1, MTERF2, MTF2, MTM1, MTMR10, MTMR11, MTMR4, MTR, MTSS1, MTURN, MUC1, MUC15, MVD, MVK, MX2, MXD4, MXI1, MXRA8, MYBBP1A, MYBPC1, MYEOV, MYH10, MYH11, MYH14, MYL11, MYL3, MYL5, MYL6B, MYO18A, MYO1B, MYO5A, MYO9B, MZF1, N4BP1, N4BP2L2, NAA20, NAA25, NAA30, NAB2, NAE1, NAF1, NAPA, NARS1, NAV2, NBN, NCALD, NCAPG2, NCK2, NDFIP2, NDRG1, NDRG4, NDUFAF6, NDUFV1, NECTIN1, NELFCD, NELFE, NEO1, NEXN, NFASC, NFATC1, NFE2L2, NFIC, NFIX, NFKB1, NFKB2, NFKBIA, NGLY1, NHERF2, NIN, NIPAL3, NIPBL, NLE1, NME3, NMT1, NOD1, NPAS1, NPDC1, NPEPL1, NPL, NPR2, NPTN, NR2C1, NR4A2, NRF1, NRG2, NSFL1C, NT5C, NT5DC1, NTHL1, NTM, NUDT12, NUDT14, NUDT16L1, NUDT18, NUDT2, NUDT5, NUDT7, NUP188, NUP214, NUSAP1, NXPH3, OARD1, OCA2, OCRL, OGT, OLFML3, OS9, OSBPL5, OSBPL6, OSCP1, OXA1L, OXLD1, P4HA2, P4HB, P4HTM, PABIR2, PAK6, PALMD, PAM16, PANK1, PARD3, PARP10, PARP16, PATZ1, PAXX, PCDH1, PCDH7, PCED1A, PCGF2, PCGF5, PCM1, PCNX1, PCOLCE, PCSK2, PCYT2, PDE4B, PDE4D, PDE5A, PDE8A, PDE8B, PDE9A, PDGFRA, PDIA5, PDLIM3, PDLIM7, PDS5B, PDZRN3, PER1, PEX11B, PEX16, PEX19, PEX5, PFKFB3, PFKFB4, PFKL, PGAP1, PGF, PGS1, PHACTR3, PHF19, PHF20L1, PHF21A, PHF8, PHLPP1, PHPT1, PHYHIP, PI16, PI4KB, PIAS3, PICALM, PICK1, PIGB, PIGQ, PIGZ, PIH1D1, PIK3IP1, PIP4P2, PIP5KL1, PITPNA, PJA1, PKIG, PKMYT1, PKN2, PLA2G2A, PLA2G4F, PLAGL1, PLAT, PLB1, PLCD1, PLCH2, PLD1, PLEC, PLEK2, PLEKHG5, PLEKHM2, PLEKHN1, PLK2, PLOD3, PLP1, PLS3, PLXDC2, PLXNB3, PM20D1, PMEL, PMEPA1, PMP22, PNKP, PNP, PNPLA7, POFUT2, POGK, POLB, POLG, POLR1H, POLR2B, POLR2G, POLR2H, POLR3E, POLR3H, PON3, POPDC2, POSTN, PPARG, PPIG, PPM1A, PPM1G, PPM1M, PPME1, PPP1R10, PPP1R13B, PPP1R14A, PPP1R16A, PPP1R7, PPP1R9B, PPP2R3A, PPP2R3C, PPP3CB, PPP6C, PPP6R1, PPRC1, PPT2, PRCC, PRDM1, PRDM2, PRIMPOL, PRKAG2, PRKD2, PRMT2, PRPF38B, PRPF8, PRRG1, PRRT1, PRRT2, PRSS53, PSAP, PSCA, PSMA3, PSMB10, PSMB4, PSMB8, PSMC3IP, PSMD1, PSMD11, PSMD6, PTGDS, PTGER3, PTGES2, PTGFRN, PTPA, PTPN18, PTPN21, PTPN23, PTPN6, PTPRF, PTPRS, PTPRZ1, PUM2, PUM3, PWWP2A, PXMP2, PXN, PYROXD2, QSOX1, QTRT1, RAB11FIP3, RAB11FIP4, RAB11FIP5, RAB24, RAB2A, RAB30, RAB34, RAB3GAP2, RAB40C, RAB5IF, RAB8A, RABEP2, RABGAP1L, RABGGTA, RABGGTB, RAI2, RALB, RAP1GAP2, RAP2C, RAPGEF4, RAPGEFL1, RARA, RARS1, RASSF1, RBM25, RBM26, RBM42, RBM45, RBPMS, RBPMS2, RC3H2, RCCD1, RCE1, RCL1, RDH11, RECK, RECQL4, REEP5, RELA, RELB, RELL1, RER1, RGL2, RGS1, RGS14, RGS3, RHBDD2, RILP, RIN3, RMP64, RNASEH2C, RNASET2, RND3, RNF103, RNF111, RNF135, RNF214, RNF217, RNF39, RNF40, RNF41, RNPEP, ROGDI, RORA, RPLP2, RPRD2, RPS6KB2, RRAGD, RSAD1, RSF1, RSKR, RTKN, RTN2, RTN4, RUSC1, RWDD3, RXRA, RXYLT1, S100A13, S100A8, SAP18, SAP30L, SAT1, SAT2, SATB1, SAXO6, SBNO2, SCAF8, SCAMP3, SCAP, SCPEP1, SCRIB, SCRN2, SDCBP2, SDF4, SDK1, SEC14L2, SEC24C, SELENBP1, SEMA4B, SEMA4D, SEMA6A, SEMA7A, SEPTIN1, SEPTIN5, SEPTIN6, SEPTIN9, SERPINB7, SERPINB8, SERPINE2, SERPINF2, SERTAD4, SESTD1, SETDB2, SETX, SFRP1, SGCE, SH3BGR, SH3BGRL3, SH3BP4, SH3BP5L, SH3D19, SH3GLB1, SH3GLB2, SH3KBP1, SH3PXD2B, SHISA4, SHROOM2, SHROOM3, SIDT2, SIGLEC1, SIK3, SIKE1, SIL1, SIPA1, SIRT7, SIX5, SLAMF8, SLC10A3, SLC12A4, SLC12A9, SLC13A2, SLC15A4, SLC16A11, SLC19A1, SLC19A2, SLC1A5, SLC1A6, SLC20A1, SLC20A2, SLC22A15, SLC22A23, SLC25A25, SLC25A35, SLC25A46, SLC26A9, SLC27A3, SLC29A1, SLC2A4RG, SLC35B3, SLC38A10, SLC38A2, SLC39A10, SLC39A3, SLC39A6, SLC39A7, SLC3A2, SLC44A1, SLC45A4, SLC49A3, SLC4A7, SLC52A2, SLC5A6, SLC75A1, SLC7A8, SLC9A9, SLCO2B1, SLCO4A1, SLITRK4, SLK, SLTM, SMARCA2, SMARCAL1, SMARCB1, SMC1A, SMG9, SMIM13, SMNDC1, SMOX, SMTN, SMYD2, SNAPC2, SNAPIN, SNED1, SNORC, SNU13, SNX13, SNX24, SNX8, SORBS1, SORBS2, SORBS3, SOX15, SPARC, SPARCL1, SPATA7, SPG11, SPHK1, SPIDR, SPIN4, SPINT2, SPNS2, SPON2, SPSB3, SPTAN1, SPTBN1, SPTBN5, SQLE, SRA1, SRCAP, SREBF2, SRP54, SRSF1, SRSF7, ST3GAL5, STAMBP, STARD13, STARD5, STIM2, STK36, STRIP1, STX3, STX6, SUPT5H, SUPT6H, SYNE2, SYNGR1, SYNM, SYT8, SYTL2, TAF2, TAMM41, TANC1, TAPT1, TASOR2, TBC1D14, TBC1D16, TBC1D23, TBC1D25, TBCE, TBP, TBX15, TBX3, TC2N, TCAP, TCEA2, TCERG1, TCF12, TCF25, TCF7L2, TCHP, TEF, TEPSIN, TESK1, TET2, TEX261, TEX264, TF, TFAP4, TFF3, TFG, TGFBI, TGM1, TGM2, TGM5, THAP4, THBS1, THEMIS2, THOC6, THRA, THUMPD2, TIAL1, TIAM2, TIMP1, TINF2, TIPARP, TJP1, TJP3, TLE5, TLN2, TMCC1, TMCC3, TMCO6, TMED5, TMEM106C, TMEM123, TMEM126B, TMEM164, TMEM165, TMEM175, TMEM237, TMEM248, TMEM259, TMEM79, TMEM88, TMEM8B, TMTC2, TMUB1, TNC, TNFAIP2, TNFRSF12A, TNFSF12, TNFSF13, TNNI3, TNNT2, TNNT3, TNPO2, TOLLIP, TOM1, TOMM40L, TOP1MT, TOX2, TP53AIP1, TP73, TPCN1, TPK1, TPM2, TPP1, TPPP3, TPR, TPRA1, TPRG1, TRA2B, TRABD, TRADD, TRAF1, TRAF3IP3, TRAK1, TRAP1, TRAPPC1, TRAPPC10, TRAPPC11, TRAPPC12, TRAPPC14, TRERF1, TREX2, TRIB2, TRIM25, TRIM29, TRIM33, TRIM47, TRIM7, TRIP6, TRPC4AP, TRPM1, TRPS1, TRPV2, TRPV6, TRRAP, TSC2, TSC22D2, TSC22D3, TSEN34, TSPAN15, TSPAN8, TSPYL2, TSTD1, TSTD2, TTC12, TTC32, TTYH3, TXNDC5, TXNIP, TYMP, TYMS, TYRP1, TYW3, UAP1, UBA3, UBE2A, UBE2G1, UBN2, UBP1, UBTF, UBXN1, UBXN6, UCHL5, UCK2, UGP2, ULK3, UNC45A, UPF1, UPP1, UQCC5, UROD, USB1, USF2, USP15, USP2, USP30, USP31, USP38, USP46, USP53, VAC14, VAMP4, VAV3, VCL, VEGFA, VIPR1, VIT, VPS13A, VPS13B, VPS26B, VPS33B, VSIG10L, VWA5A, WDFY3, WDR13, WDR18, WDR33, WDR4, WDR47, WDR54, WFDC3, WIPF1, WNK1, WNT10A, WNT2B, WNT3, WNT4, WNT5B, WRAP53, WRAP73, WRN, WWC2, WWC3, WWOX, WWP2, XBP1, XPO1, XPR1, XRCC4, YDJC, YIPF1, YIPF2, YPEL5, YTHDC2, ZBTB1, ZBTB21, ZBTB45, ZC3H13, ZCCHC14, ZDHHC16, ZDHHC9, ZFP62, ZG16B, ZGPAT, ZHX3, ZMAT1, ZNF213, ZNF217, ZNF385A, ZNF410, ZNF414, ZNF420, ZNF462, ZNF467, ZNF514, ZNF580, ZNF623, ZNF646, ZNF664, ZNF711, ZNF750, ZNF800, ZNF84, ZXDC, ZZEF1, ZZZ3
Column: supp_gr.216721.116_Supplemental_Data_S2.xlsx-Skin_Sun_Exposed_IR-TE-EDF1
Caption: Supplemental Material

Paper: PMC5668942 (part 7 of 9)
